Paper: PMC8722324
Source: Rummagene, which extracts columns of genes from supplementary tables. Genes are given as human symbols even where the study used another organism, and not in the table's order.

Column: OMJ-36-06-2100009.nxml--Antibody
Caption: each tube to be stained with all the fluorochrome-labeled monoclonal antibodies (MoAb)19 shown in **Table 2**  Monoclonal antibodies used in immunophenotypingHLA-DRCD15CD22CD11cCD13CD133CD56CD11bCD34CD117CD14CD19CD4CD7CD2CD33CD45
Genes (14): ANPEP, CD14, CD19, CD2, CD22, CD33, CD34, CD4, CD7, FUT4, KIT, NCAM1, PROM1, PTPRC
